Paper: PMC11016652
Gene lists read by software from the paper's tables and supplementary files (Rummagene). Names were converted to human gene symbols, whatever the organism studied; row order is not kept.

Column: crt-2023-864.nxml-Table_2-Primary
Genes (7): ATRX BRIP1 EZH2 POT1 RB1 RBM10 TP53

Column: crt-2023-864.nxml-Table_2-Unnamed_4
Genes (11): ATR ATRX BRIP1 CTCF CUX1 EZH2 NTHL1 POT1 RB1 RBM10 TP53

Column: crt-2023-864-Supplementary-Table-S2.pdf-0-Unnamed_1
Genes (31): ABL2 AGO1 BCL9 CSF3R DDR2 EGFR GNB1 HDAC1 IL7R JAK1 JAK2 JUN LCK MAD2L2 MCL1 MEF2D MPL MTOR MYCL NADK NCSTN NRG1 NTRK1 NUF2 PIK3CD RIT1 RRAGC SETDB1 SOX9 TAL1 WHR1

Column: crt-2023-864-Supplementary-Table-S2.pdf-1-JAK1
Genes (34): ABL2 ALOX12B AURKB BCL9 CTNNB1 DDR2 DEK E2F3 GNAQ IRF4 IRS2 JARID2 KLF4 MCL1 MEF2D MLLT10 MYC MYD88 NCSTN NFE2L2 NOTCH2 NR4A3 NRAS NTRK1 NTRK2 NUF2 PPARG RAF1 RBM15 RIT1 SETDB1 SFRP2 SYK WHR1

Column: crt-2023-864-Supplementary-Table-S2.pdf-2-Unnamed_1
Genes (26): ABL2 ARAF ATXN7 BCL9 CCNB3 CDC42 CRLF2 DDR2 DEK E2F3 FOXF1 HDAC1 JARID2 LCK MAP3K13 MCL1 MEF2D MGAM NCSTN NTRK1 NUF2 PIK3CA PLCG2 PRKCI RET SETDB1
